Gene lists read by software from the paper's tables and supplementary files (Rummagene). Names were converted to human gene symbols, whatever the organism studied; row order is not kept.

Genes (15): CDH2, CDH4, CDH5, CLDN23, GAPDH, ICAM1, ITGB1, ITGB2, ITGB3, ITGB4, ITGB5, ITGB6, ITGB7, ITGB8, OCLN
Column: 432_2024_5922_MOESM1_ESM.docx-0-Gene

Paper: PMC11344732
